Paper: PMC12480846
Source: Rummagene, which extracts columns of genes from supplementary tables. Genes are given as human symbols even where the study used another organism, and not in the table's order.

Column: 41598_2025_17653_MOESM1_ESM.docx-3-Outcome
Genes (40): MS4A1, CD3G, GZMK, CD247, GNLY, BLK, CD19, HLA-DOB, CD244, HAVCR2, CD2, GZMH, CXCR5, CXCL13, BTLA, CMA1, LAG3, CD8A, CD3E, GZMA, CD160, PRF1, KLRF1, CD28, CCL17, CTLA4, TPSAB1, GZMB, CD274, CCL13, CD209, CD6, XCL1, MS4A2, IL2RB, CCL22, TIGIT, NCOR1, PDCD1, ZAP70
